Paper: PMC11655661
Source: Rummagene, which extracts columns of genes from supplementary tables. Genes are given as human symbols even where the study used another organism, and not in the table's order.

Column: 41419_2024_7298_MOESM2_ESM.docx-2-Gene
Genes (7): EHHADH, FABP4, FASN, HMGCS2, PLIN4, SMURF1, VHL
